Gene lists read by software from the paper's tables and supplementary files (Rummagene). Names were converted to human gene symbols, whatever the organism studied; row order is not kept.

Genes (5): SNAI2, TWIST1, VIM, HPRT1, SNAI1
Column: fcell-13-1730542.nxml-TABLE_2-Gene

Paper: PMC12901422
